Paper: PMC10860167
Gene lists read by software from the paper's tables and supplementary files (Rummagene). Names were converted to human gene symbols, whatever the organism studied; row order is not kept.

Column: v319.xml-Table_1-Gene
Genes (34): MYF5, SOX9, DMP1, CLEC11A, MMP13, DLX5, IHH, PRG4, DLL1, FOXF1, ADIPOQ, MKX, VEGFA, NOTCH1, STAT3, GDF5, COL10A1, CTSK, PRRX1, SCX, TBX6, PAX3, MEOX1, PAX7, WNT9A, GLI1, ACAN, MYOD1, COL2A1, LEPR, SOST, RUNX2, TPPP3, HES1
